Source: Rummagene, which extracts columns of genes from supplementary tables. Genes are given as human symbols even where the study used another organism, and not in the table's order.

Genes (13): PSD2 PRKN SORL1 ABCA7 RIN3 NOTCH3 TREM2 TCIRG1 TYROBP APOE RUFY1 HTRA1 CHCHD10
Column: 41380_2022_Article_1531.nxml--Gene
Caption: Due to space limitations, we summarize additional genes implicated in EOAD risk in Table **1**  Additional genes associated with early-onset Alzheimer’s disease (EOAD) risk or harboring rare, potentially deleterious variants in EOADAPOESORL1NOTCH3TREM2ABCA7TYROBPPSD2TCIRG1RIN3RUFY1PARK2HTRA1CHCHD10

Paper: PMC9156414
